Paper: PMC5301398
Source: Rummagene, which extracts columns of genes from supplementary tables. Genes are given as human symbols even where the study used another organism, and not in the table's order.

Column: 12864_2017_3531_MOESM1_ESM.docx-2-gene_symbol
Genes (30): ABCB4, ABRA, BMPER, C1QTNF3, CNTNAP2, COPB1, CRYZL1, EHF, F2RL2, GLIPR1, GULP1, HOPX, HP, KIF25, KLKB1, LURAP1, MAJIN, ODF1, OR4K13, OR4K17, OR5M9, OR6B3, RABGAP1L, RPL28, RPS18, SCARB1, SPTA1, TMPRSS11E, UGT1A6, VLDLR

Column: 12864_2017_3531_MOESM1_ESM.docx-3-gene_symbol
Genes (11): CCR6, COL11A2, DUSP28, OR4K13, OR4K17, OR4L1, PHLDA1, RPL28, SLC1A2, TAT, TFPI
